Paper: PMC11395699
Gene lists read by software from the paper's tables and supplementary files (Rummagene). Names were converted to human gene symbols, whatever the organism studied; row order is not kept.

Column: 12885_2024_12911_MOESM18_ESM.xlsx-Sheet1-Unnamed_2
Genes (76): NECTIN2 LGALS9 LAMA5 CADM1 CD99 CXCL8 THBS1 COL1A2 THBS2 LAMB3 SELL HLA-C HLA-A COL1A1 SEMA4D AREG VEGFA CLEC2B HLA-DPA1 HLA-DQA2 F11R HLA-F CLEC2D HLA-DPB1 COL6A1 HLA-E HLA-DRB1 COL6A2 DSC2 SELPLG HLA-DMA HLA-DOA TIGIT APP SEMA4A LAMA4 GDF15 CD69 VEGFB HLA-DMB PECAM1 MDK CCL18 HLA-DQB1 CCL2 HLA-DRA ICAM1 PTPRC MPZL1 THY1 CCL5 CD86 ITGB2 COL4A1 NAMPT LAMC1 COL6A3 FN1 CXCL3 CDH5 PTPRM EFNA1 HLA-DQA1 CXCL2 CDH1 GRN HLA-B JAM2 LAMB1 COL4A2 CXCL1 HLA-DRB5 C3 ESAM POSTN HBEGF

Column: 12885_2024_12911_MOESM18_ESM.xlsx-Sheet1-Unnamed_3
Genes (43): KLRB1 PODXL CD28 SORT1 TGFBR2 ESAM CDH5 LRP1 SELL PLXNB2 SDC4 ITGAL CADM1 CD4 FLT1 CD44 CD8A MPZL1 TIGIT ACKR1 CD74 ICAM1 JAM2 EGFR PTPRC CD47 DSG2 SPN CD99 PECAM1 KDR NUCLEOLIN MRC1 F11R INSR CDH1 SDC2 EPHA2 PTPRM SDC1 CD34 NECTIN2 HAVCR2

Column: 12885_2024_12911_MOESM18_ESM.xlsx-Sheet1-Unnamed_8
Genes (24): FN1 CHDH THBS1 CDH5 CD86 MPZ APP PTPRM CD99 CRYGC F11R SELL THY1 VEGFA ITGB2 EGF PECAM1 SELPLG SEMA3F ESAM NAMPT PTPRC TIGIT GRN

Column: 12885_2024_12911_MOESM21_ESM.xlsx-Sheet1-Unnamed_3
Genes (231): ZNF146 CDC7 CAVIN2 CAMK1G FSCN1 COL1A1 TMEM44 CASP6 CHRDL1 CYP4B1 BMP5 LTF CDCP1 SFTPB GJB2 TMEM163 PDX1 NLRP7 TRAF2 CENPM RIPOR2 KIF20B E2F7 GPR31 PIK3CA CLIC6 CD4 GPR37 KIF23 SORBS1 FAF2 CTLA4 ITGAL MAOB LAG3 ELAPOR1 ANGPTL4 CMTM7 CD8A PLAUR FKBP3 MLKL PLEK2 CXCL8 ACVR2A P2RY14 TNFRSF11A ITGAD PKHD1L1 CXCL13 PSMC1 SYT13 IL17A ANKRD18B GALNT4 CRABP1 IL27RA LPL SMAD9 LY75 PANX1 IDO2 KIF20A LIPT1 NBN DKK1 SLC2A1 MIF CTSG KCNF1 ZNF493 LILRA2 SPP1 NFE2 RFC4 DLST SELENBP1 ALDH2 GPRIN1 UGT2B17 ENTPD2 PRKDC ANLN MYOZ1 CAT NLRP2 CERS4 DHRS9 IL11 F2RL1 VEGFC PPIA IDO1 HSP90AA1 CYP2D6 KHDRBS2 ITIH4 BARX1 IGFBP1 GSTA1 CENPH IL12A PENK HJURP CX3CR1 PPP2R2B INHA TLL1 ZFHX4 CD160 HMMR GPI TCF19 DERL3 NLRP1 PHGR1 UBE2S FGR VAV2 CFTR P2RX7 VIPR1 KLK11 BMP7 GRIA1 ALG3 DUSP26 DBT MAP3K8 BMAL2 MC1R GFRA3 TNNT1 CENPU ECT2 FURIN PPP1R3G GLS2 TIGIT MMP12 C4BPA PDGFB KCNQ1 PLK2 ATIC FBN2 ABCC2 PDYN DPT FCN1 SLC24A4 GNG7 CLEC12B NUPR1 PLSCR1 FBP1 GDF15 CYP24A1 RARRES1 APOL1 AGER F2 DLD KIAA0319 P2RY8 MZT2A CD8B GJB3 CLEC3B AMPD1 HOXC8 DDIT4 AHNAK2 BTK PGM5 WFDC2 GPX3 PLEKHB1 GNPNAT1 SPOCK1 LDHA CLDN2 FLNC DLAT KRT6A CDH17 PMEPA1 SCNN1B ADH1B GPR171 NOD1 ELF5 PKM CDKN3 DAAM2 PI3 UCN2 TYMS FOSL1 ID1 ANKRD29 LGR4 PDHA1 CENPA PRC1 CENPN CD274 MMP14 SATB2 TAP1 PMAIP1 RIMS2 GRIK2 ADAM12 HLF NEMP2 ELN TESC PLOD2 NT5E CXCR4 LIFR PLCG1 SASH3 RNASEH2A GATA2 MS4A1 OAS3 DENND1C FERMT2 S100P
